Paper: PMC8748653
Gene lists read by software from the paper's tables and supplementary files (Rummagene). Names were converted to human gene symbols, whatever the organism studied; row order is not kept.

Column: 41467_2021_27798_MOESM4_ESM.xlsx-Sheet2-Unnamed_0
Caption: secondary probes (all probe sequences used in this study are provided in Supplementary Data **1**)  Supplementary Data 1
Genes (9): BRCA1, BRCA2, CENPF, CKAP5, MKI67, MTOR, NCOA2, NCOA3, POLR2A
